Gene lists read by software from the paper's tables and supplementary files (Rummagene). Names were converted to human gene symbols, whatever the organism studied; row order is not kept.

Genes (26): AJAP1, ATXN1, CAMK2N1, CD300C, CD300H, CD300LB, CDH13, FSCN1, GMPR, LSM5, MCAT, MTUS2, MUL1, OR2F1, OR6B1, PDGFRA, PLA2G2C, PPP2R5C, ROBO1, RPH3AL, SAMM50, SYTL3, TEK, TSPO, TTLL12, UBXN10
Column: EVA-18-e70134-s001.docx-2-Gene_name

Paper: PMC12311986
